Paper: PMC2896697 (part 4 of 4)
Source: Rummagene, which extracts columns of genes from supplementary tables. Genes are given as human symbols even where the study used another organism, and not in the table's order.

Column: 425939.f1.xls-DOWN-hsa-mir-433
Genes (207): AAK1, ABCC9, ABI1, ACTC1, ADGRL2, ADRA1A, AGPAT5, AKAP9, ANKRD12, ANKRD52, ARK2N, ARL10, ARMC1, ARRDC4, ATAD1, ATP23, ATP6V0A1, AZIN1, B4GALT3, BPNT2, BRWD1, CCAR1, CCDC138, CCDC82, CDC27, CDK17, CDK5R1, CELF5, CEP135, CEP170, CFTR, CHD9, CHL1, CLCN5, CLINT1, CLIP1, CLTC, CLYBL, CNOT6, COQ3, COX8A, CPAP, CREB1, CRLF3, CTNNA1, CTSC, CUL5, CYCS, DENND4C, DNAJB12, DNAJC5, DPY19L4, E2F3, EBF3, ELOVL2, ENAH, ENPP6, EPAS1, EPC2, EPHA7, EPN2, ERBB4, FAM91A1, FBXO22, FBXO48, FBXW7, FERMT2, FGF7, FOXN3, FOXP2, FSAF1, GALNT1, GATA3, GCLC, GIGYF2, GLIS3, GNPTAB, GPATCH8, GRB2, GXYLT1, HBS1L, HDLBP, HIPK2, HIVEP1, HIVEP2, HNRNPR, HNRNPU, HOXA1, HOXA5, HP1BP3, IGFBP1, IGSF22, INTS2, IQGAP1, KLF13, KRAS, LAMC1, LEPR, LRRC58, LRRTM2, LSM14A, LSM5, MAPK1IP1L, MARK3, MBNL1, MECP2, MED1, MIER1, MMD, MN1, MSL2, MTURN, MTX3, MYH9, NAB1, NAV1, NFYB, NIP7, NMT2, NOTCH1, NR2F6, PAK4, PAX6, PBRM1, PCCB, PHC3, PHF20L1, PLEKHH2, PPP3R1, PURB, QKI, RAD21, RAD9A, RALB, RBFOX3, RBM17, RECQL, RIMKLA, RIOK3, RNF169, RNF24, RSBN1, SASS6, SCAF1, SCN1B, SERBP1, SH3TC2, SKP1, SLC17A5, SLC30A6, SLU7, SMAD2, SMC1A, SMG5, SMIM3, SORBS1, SPARC, SREK1, SREK1IP1, SRFBP1, SRGAP2, ST6GALNAC3, ST8SIA3, ST8SIA4, SULF1, SUPT7L, TASOR, TBC1D19, TDRD5, TEF, TENT4B, TET3, TGFBR1, TIA1, TIPRL, TLR10, TMED5, TMEM216, TMEM33, TMEM94, TMPO, TMX3, TNRC6B, TOP1, TRIM2, TRIM67, TRIP12, TTC13, UBE2D2, UBR1, UBR5, USP6, UST, UXS1, VKORC1L1, WAPL, WDR45B, WTAP, YTHDF3, YWHAG, YWHAZ, ZC3H12B, ZC3H6, ZDHHC7, ZFHX4, ZMIZ1, ZNF615

Column: 425939.f1.xls-DOWN-hsa-mir-582
Genes (558): AAK1, ABCC5, ABCC8, ABHD2, ABTB2, ACVR1B, ACVR2B, ADAM12, ADAM17, ADAMTS19, ADAMTS5, ADAMTSL1, ADCY1, ADCY2, ADGRG1, ADGRL2, ADRB1, AFAP1, AFDN, AFF3, AGO4, AIF1L, AKAP13, ALCAM, AMBRA1, AMMECR1L, ANK1, ANKRD11, ANKRD17, ANKRD50, ANKRD52, ANKRD6, ANKS1A, AP1S1, AP2M1, APC, APP, AQP2, AQP4, ARAP2, ARF1, ARFIP2, ARHGAP26, ARHGEF3, ARID2, ARL8A, ARNT, ARPC4, ARSJ, ARX, ASAP2, ASCL1, ATAD2B, ATP1B2, ATP2B1, ATP6V1A, ATRX, ATXN10, AXIN2, AZIN1, B3GALNT1, B3GAT1, BACH2, BCL11B, BEST3, BICD2, BICRA, BMPR1B, BMPR2, BRPF1, BRSK2, BTRC, BZW1, C1orf21, CACNA1C, CACNA2D2, CACNB4, CAMSAP2, CAMTA1, CAPRIN2, CAPZA2, CAV3, CBX3, CCDC178, CCDC186, CCNJ, CCPG1, CD24, CD81, CDC42BPA, CDC42EP3, CDH2, CDK6, CDKN2B, CDYL, CELF2, CEP57, CHD7, CHODL, CLCN5, CMIP, CNEP1R1, COG3, COL5A1, COQ10B, CPD, CPEB1, CPNE8, CREB5, CREBBP, CREBZF, CREM, CRISPLD1, CSMD1, CSNK1A1, CSRNP2, CTDSP2, CTNNB1, CTNND2, CUL3, CYBRD1, DAB2IP, DAG1, DCAF10, DCAF5, DCP2, DDX3X, DDX6, DENR, DGKI, DICER1, DLC1, DLX5, DMD, DNAAF9, DYNC1LI1, DYRK1A, DYRK2, DZIP1, EBF3, EFNB3, EHMT1, EIF2AK3, EIF2S1, EIF4E, EIF4G2, ELAVL1, ELAVL3, ELF5, ELOVL5, EMSY, EPB41L4B, EPC2, EPHA7, EPS8, ERLIN1, ESRP1, ETV1, EWSR1, EZH2, FAM110B, FAM120A, FAM13A, FAM222B, FAM91A1, FAT3, FBN1, FBXO11, FBXO33, FBXO45, FCHO2, FERMT2, FGF7, FHIP2A, FKTN, FLNB, FNDC3B, FOXC1, FOXF1, FOXG1, FOXN3, FOXO1, FOXO3, FOXP2, FRMD4A, FRMD6, FSTL1, FZD4, GABBR1, GABPB2, GAS1, GCLC, GET4, GJA1, GLRX5, GNAO1, GOLGA1, GOLGA4, GOLGB1, GPC4, GPR62, GPR85, GPX8, GRIA4, GRID1, GRM5, GSE1, H2AZ2, HGF, HIF1A, HIPK2, HMGB1, HMGB2, HMGB3, HNF4G, HNRNPA3, HNRNPDL, HNRNPU, HNRNPUL2, HOXA4, HS6ST2, ID4, IGF2R, IKZF1, IKZF2, IKZF4, IMPACT, INPP5B, INSIG2, INTS6, IPO8, IQSEC1, ITGB8, ITSN1, JAM3, JDP2, JPH1, KAT6B, KCMF1, KCNMB2, KCNT2, KCTD4, KDM6A, KLF12, KLF15, KLHL28, KMT2E, KPNA2, KPNA3, KPNA6, KRAS, LARP4, LDLRAD4, LMX1A, LNPK, LPAR1, LPCAT3, LPGAT1, LRP6, LRRTM3, LY75, MACIR, MAEA, MAFK, MAP1B, MAP2K4, MAP3K1, MAP3K13, MAP3K5, MAP7D1, MAPK14, MAPRE1, MBD2, MBOAT2, MECOM, MED14, MED26, MEF2D, MEGF9, MEIS1, MEIS2, METAP1, MEX3B, MGAT4A, MIER1, MINDY3, MITF, MKRN2, MLEC, MNT, MON2, MRGBP, MSI1, MSRB3, MTCL2, MTMR2, MTSS2, MXD1, MYCN, MYO10, MYO9B, N4BP3, NAA15, NADK2, NAP1L1, NDFIP1, NF1, NFASC, NFAT5, NFIB, NHS, NLK, NOTCH1, NOVA1, NPAT, NR2F2, NR5A2, NREP, NRIP1, NRP1, NUDT10, NUFIP2, NYAP2, OGA, ORMDL2, OTULIN, PAFAH1B1, PAM, PARD6B, PAX8, PAXBP1, PBX3, PCDH10, PCF11, PCSK2, PDE4A, PDE4D, PDIA3, PDYN, PEX5, PFKFB2, PGAM1, PGAP1, PGRMC2, PHACTR2, PHF13, PHF3, PHLDA1, PI15, PISD, PKNOX1, PLPPR5, PLXNA2, PMEPA1, PPARA, PPARGC1A, PPFIA1, PPIH, PPP1CB, PPP1R2, PPP1R9A, PPP2CA, PPP3CA, PPP4R3B, PRDM12, PRDM16, PRDM2, PRDM4, PRELID3B, PRKAA1, PRR15, PTCH1, PTPN11, PTPN9, PTPRJ, PTPRU, PUM2, PURB, QKI, R3HDM2, RAB11FIP1, RAB11FIP3, RAB11FIP4, RAB1A, RAB39B, RABEP1, RAD1, RAI1, RALGAPB, RALGPS1, RANBP9, RASD2, RASL11B, RBFOX1, RBFOX2, RBM15B, RBM7, RBMS3, RDX, REV1, RGMA, RICTOR, RIMKLA, RNF125, RNF139, ROBO2, RPS6KA3, RREB1, RUFY3, RUNX2, RUNX3, SALL1, SAMD12, SATB1, SCHIP1, SCRIB, SCUBE1, SELENOI, SENP2, SERBP1, SFPQ, SFRP2, SGK3, SH3PXD2A, SH3TC2, SHANK2, SHROOM3, SIX4, SKP1, SLAIN1, SLC20A2, SLC2A1, SLC2A13, SLC31A1, SLC35A2, SLC39A14, SLC44A1, SLC4A4, SLC4A8, SLC7A11, SLCO4C1, SMAD2, SMC3, SMIM21, SNN, SNTB2, SNX27, SNX9, SOCS1, SORBS1, SORCS3, SORT1, SOX5, SOX9, SPAG9, SPIN3, SPOCK1, SPRYD4, SPTBN1, SRF, SRSF1, SRSF10, SRSF2, SS18, SST, ST18, ST6GALNAC3, STARD13, STAU2, STK38L, STRN3, STXBP3, SUPT16H, SYDE1, TAFA5, TANC2, TBL1X, TBL1XR1, TBR1, TBX18, TCF12, TCF4, TEAD1, TENT4B, TES, TET3, TFAP4, TGIF2, THBS2, TLX2, TMED10, TMEM132D, TMEM196, TMOD1, TMPRSS2, TNKS2, TNRC6A, TNRC6B, TNS3, TOP1, TPM4, TPRG1, TRAPPC8, TRMT1L, TRPS1, TSHZ3, TULP4, UBE2B, UBE2D1, UBE2D3, UBE2E1, UBE2G1, UBE2NL, UBR5, UCK2, UNC13C, USF3, USP24, USP47, USP6, UVRAG, VANGL1, VANGL2, VAPA, VPS13D, VSX2, VTA1, WAC, WAPL, WBP2, WDR35, XDH, XKRX, XPO4, XPR1, XYLT1, YTHDF3, YWHAQ, YWHAZ, ZBTB10, ZBTB18, ZBTB41, ZC3H12B, ZFAND5, ZFHX3, ZFHX4, ZMYM2, ZNF148, ZNF24, ZNF362, ZNF518A, ZNF532, ZNF609, ZNF618, ZNF654, ZNF804A, ZNRF3, ZSWIM5

Column: 425939.f1.xls-DOWN-hsa-mir-26a
Genes (636): ABCA1, ABCC4, ABHD2, ABL2, ABR, ACAP2, ACBD5, ACER3, ACSL3, ACVR1C, ACVR2B, ADAM12, ADAM19, ADAM9, ADAMTS18, ADAMTS19, ADAMTS6, ADGRL1, ADM, AGPAT5, AKAP7, AKIRIN1, ALDH5A1, ALS2, AMMECR1, AMOT, ANKIB1, ANKRD11, ANKRD50, ANKRD52, ANKS1A, ANKS1B, AP1S3, ARB2A, ARHGAP21, ARHGAP26, ARHGEF12, ARHGEF26, ARID2, ARID3A, ARK2N, ARL4C, ARL5B, ARL6IP6, ARMCX2, ARPP19, ARPP21, ASPN, ATAD2B, ATF2, ATOSB, ATP10A, ATP11C, ATP1A2, ATP9A, ATPAF1, B3GNT5, B4GALT1, B4GALT4, BAK1, BAZ2B, BCCIP, BCL11A, BCL7B, BCR, BHLHE22, BHLHE40, BICD2, BICRAL, BID, BLOC1S2, BOD1, BRWD1, BTBD7, C2CD2L, C2CD5, C9orf40, CACNA1C, CAMSAP1, CARMIL1, CASZ1, CCDC6, CCN2, CCND2, CCNJ, CCNJL, CCNL2, CCSER2, CD200, CDC6, CDH11, CDH4, CDK13, CDK2AP1, CDK5R1, CDK6, CDK8, CDKN1C, CDR2L, CEBPG, CELF2, CELSR1, CEMIP2, CEP350, CEP68, CHAC1, CHAF1A, CHD1, CHD5, CHFR, CHIC1, CHORDC1, CHST3, CHSY1, CILP, CIPC, CLASP2, CMTM4, CNR1, COL10A1, COL19A1, COL1A2, COL22A1, COL5A1, COMMD8, COPS2, COPS6, COPS7B, COX5A, CPEB2, CPEB3, CPEB4, CPED1, CPM, CPSF2, CREBBP, CREBL2, CREBRF, CREBZF, CSNK1G1, CTDSP2, CTNNBIP1, CTNND2, CTTNBP2NL, CXADR, CYRIB, DAPK1, DCAF7, DCBLD2, DCDC2, DDX17, DDX3X, DDX52, DENND10, DEPDC1, DEPDC1B, DLG4, DLG5, DMD, DMRT3, DMXL1, DNA2, DNAJA2, DNAJB5, DNAJC21, DNMT3B, DOCK4, DRAM1, DUSP5, DYRK1A, E2F7, EAF1, EDEM3, EDRF1, EFCAB14, EHD1, EIF2S1, EIF4G2, EIF5, ELAVL2, ENC1, ENPEP, EP400, EPC2, EPHA2, EPHA7, EPS15, ERC2, ERLIN1, ERMP1, ERO1B, ERP44, ESR1, ETNK1, EZH2, FA2H, FAM8A1, FBXL19, FBXO11, FBXO28, FBXW2, FGD1, FGF18, FHIP1A, FLVCR1, FNIP1, FOXJ3, FRAT2, FRMD4B, G3BP2, GABRB3, GALNT10, GALNT7, GATA4, GGA3, GMDS, GMFB, GNPNAT1, GOLGA3, GPC4, GPR52, GRAMD1C, GRB10, GREB1, GRHL3, GRSF1, GTF3C2, HAO1, HAS3, HECTD3, HECTD4, HELZ, HEPHL1, HIPK1, HIPK2, HMGA1, HMGA2, HMGB3, HNF1B, HOMER1, HOXA5, HOXA9, HOXC9, HOXD13, HPGD, HS2ST1, HS6ST1, HSDL2, HSPA13, HSPA8, ICE1, IGF1, INHBB, INTS2, IPPK, ITGA5, ITGB8, ITPR1, ITPRIP, JAG1, JAKMIP2, JARID2, KBTBD8, KCMF1, KCNE4, KCNH7, KCNJ2, KCNK1, KCNQ4, KCTD16, KDM6A, KIAA1549L, KIF21B, KLF4, KLHL18, KLHL24, KLHL42, KMT2C, KMT5A, KMT5C, KPNA2, KPNA6, KY, LARP1, LARP4B, LEF1, LHFPL4, LIF, LIFR, LINGO1, LLPH, LNX2, LOXL2, LRRC2, LRRTM4, LSM11, LSM12, MAB21L1, MAEA, MAN1A2, MAN2A1, MAP1A, MAP1B, MAP2, MAP3K2, MAP3K7, MAP7, MAP9, MAPK6, MARK1, MAT2A, MCC, MED13L, MEGF11, MEGF9, METAP2, MEX3B, MFAP3L, MFHAS1, MGAT4A, MIB1, MICAL3, MIER3, MKNK2, MLEC, MMP14, MMP16, MNX1, MRAS, MREG, MSMO1, MTDH, MTFMT, MTM1, MTMR1, MTPN, MTX2, MXI1, MYH10, MYLK3, MYO5B, NAA15, NAB1, NABP1, NAGPA, NAMPT, NAP1L5, NAV1, NCEH1, NCOA4, NEK6, NEMP1, NFE2L3, NHS, NID1, NIPA1, NIPBL, NLK, NRIP1, NSF, NUAK2, NUDT11, NUP153, NUP210, NUP50, NUS1, NXPE3, OAF, OSBPL11, OSBPL2, OTUD4, PAG1, PAK2, PAN3, PATL1, PAWR, PCDH18, PCDH9, PCNX1, PDCD10, PDE4B, PDE4D, PDGFRA, PDHX, PDIK1L, PECAM1, PEDS1, PELI2, PFDN4, PFKFB3, PGM2L1, PGR, PGRMC2, PHAF1, PHF20, PHF20L1, PHF21A, PHF6, PHLDB2, PIK3C2A, PIK3R3, PIM1, PITPNC1, PJA2, PLCB1, PLEKHG1, PLEKHH1, PLOD2, PLXNA2, PMAIP1, POLR3G, POM121, POM121C, PON1, PPM1B, PPM1H, PPP1R15B, PPP1R3D, PPP2R3A, PPP2R5A, PPP3CB, PPP3R1, PPP4R1, PRELP, PRKAA2, PRKAG2, PRKCD, PRKCQ, PRSS35, PSD3, PTEN, PTER, PTGS2, PTP4A1, PTPN13, PTPRD, PURA, PWWP2A, PWWP3B, RAB21, RAB31, RAB3IP, RANBP10, RANBP9, RAP2C, RASGEF1A, RB1, RBM12B, RBM24, RBM46, RBM47, RCBTB1, RCN1, RCN2, RCOR1, RDH14, REEP3, REEP4, RELCH, RELL1, RESF1, RGS4, RHOU, RIMKLA, RIPPLY3, RLF, RNF138, RNF141, RNF6, RP2, RPS6KA2, RPS6KA6, RTF1, RTN1, RUFY2, RUFY3, SACS, SALL1, SAMD12, SCAMP1, SCML4, SEMA6D, SENP5, SERBP1, SERP1, SFXN1, SH2D5, SH3D19, SH3PXD2A, SHC4, SHTN1, SIRAL1, SIRAL2, SLC12A2, SLC16A6, SLC19A2, SLC1A1, SLC24A4, SLC25A16, SLC25A20, SLC25A37, SLC26A4, SLC26A9, SLC2A13, SLC2A3, SLC35A3, SLC38A1, SLC38A2, SLC4A4, SLC6A6, SLC71A1, SLC7A11, SLC7A6, SLC9A2, SMAD1, SMAD4, SNN, SOCS6, SOX17, SPOCK2, SRCAP, SRGAP1, SRP19, SSH2, SSX2IP, ST8SIA4, STAC2, STK39, STK4, STRADB, STRBP, STYX, SULF1, SYT10, TAB3, TAF9B, TANC2, TANK, TASOR, TBC1D12, TBC1D13, TBC1D15, TBC1D4, TENT2, TENT5C, TET1, TET3, TFAP2A, TFAP2C, TFAP2E, THAP2, THRAP3, TIMCC, TLK2, TMCC1, TMEM184B, TMEM200B, TMEM248, TMEM68, TMEM86A, TMTC3, TNKS2, TNPO1, TNRC6A, TNRC6B, TOB1, TP53INP1, TP53INP2, TPPP, TRAM1, TRIB2, TRPC3, TRPC6, TRPM6, TRPS1, TSLIG3A, TSLIG3B, TSPYL4, TTC13, TTPAL, TWF1, UBE2D1, UBE2E2, UBE2G1, UBE2J1, UBE3A, UBE4B, UBR1, UBR3, UBTD2, UBTF, ULK1, ULK2, USF3, USP15, USP25, USP3, USP53, USP9X, VANGL2, VGLL4, WAPL, WDR33, WIPF2, WNK1, WNK3, WNT5A, XKRX, YPEL1, YTHDF3, YWHAE, ZBTB18, ZBTB38, ZC3H7B, ZCCHC24, ZDHHC18, ZDHHC6, ZFC3H1, ZFHX3, ZFHX4, ZFX, ZIC5, ZKSCAN8, ZNF106, ZNF148, ZNF217, ZNF275, ZNF385B, ZNF410, ZNF462, ZNF516, ZNF608, ZNF655, ZNF697, ZNRF3, ZSWIM5

Column: 425939.f1.xls-DOWN-hsa-mir-27
Genes (901): AAK1, ABCA1, ABCB9, ABHD17C, ABHD2, ABL2, ACLY, ACTA2, ACVR1C, ACVR2A, ACVR2B, ADAM19, ADAMTS10, ADAMTS5, ADAMTS6, ADAMTSL1, ADAMTSL3, ADCY6, ADD1, ADGRG6, ADGRL2, ADORA2B, AFAP1, AFF4, AGFG1, AGGF1, AGO2, AGPAT3, AGRN, AICDA, AIDA, AK2, AKIRIN1, ALDH4A1, ALG9, AMD1, AMOTL1, AMOTL2, ANK1, ANK2, ANKIB1, ANKS1A, ANTXR2, APAF1, APBA2, APC, APPBP2, AQP11, ARB2A, ARF3, ARF6, ARFGEF1, ARHGEF6, ARID2, ARL4C, ARMC8, ARPP19, ARRDC4, ARX, ASAH1, ASIC1, ASPH, ATF3, ATP10B, ATP11C, ATP2B1, ATP5MC3, ATP6V1A, ATPAF1, ATRX, ATXN10, B4GALT3, BACE1, BAG2, BAHD1, BAK1, BAZ2B, BBC3, BCAN, BCL11A, BCL3, BCL7A, BCLAF1, BCORL1, BEND3, BEND4, BHLHE41, BLOC1S5, BLTP1, BLTP3A, BMI1, BMP3, BMPR1A, BRPF3, BRSK1, BRWD1, BTG1, BTG2, C1GALT1, C1orf21, C1orf52, C2CD2, C5orf15, C6orf120, CA10, CA7, CABLES2, CABP1, CACNA1A, CACNB2, CALD1, CALM3, CAMK2D, CAPN15, CAPN7, CAPRIN2, CASC3, CAVIN2, CBFA2T3, CBFB, CBLB, CCDC120, CCDC28B, CCDC71, CCDC92, CCM2, CCNG1, CCNJ, CCNK, CCNYL1, CD28, CD2AP, CDC14B, CDC27, CDC42, CDC42BPB, CDH11, CDH24, CDH5, CDIP1, CDK18, CDK5R1, CDK6, CDK8, CDR2, CDR2L, CDS1, CDYL, CELF2, CEMIP, CEP135, CERS6, CHD7, CHERP, CHIC1, CHKA, CHRM1, CHST1, CIPC, CLCN5, CLPP, CNN3, CNOT1, CNOT7, CNR1, CNTNAP2, COL11A2, COL21A1, COL5A1, COLGALT2, COLQ, CPD, CPEB3, CPEB4, CRACDL, CREB1, CREBRF, CRTC1, CSDC2, CSF1, CSNK1G1, CSRNP1, CSRP2, CTCF, CTDSP2, CYP1B1, DCAF12, DCP1A, DCP2, DCUN1D4, DCX, DENND11, DEPDC1B, DIPK1A, DIRAS1, DKK2, DLGAP3, DLL4, DNAAF9, DNAJB9, DNAJC13, DNAJC27, DNAJC5B, DOT1L, DPY19L3, DROSHA, DTNA, DTX4, DUSP5, DVL2, DYRK1A, E2F6, E2F7, EBF3, ECE1, ECE2, EDAR, EDEM3, EDNRA, EDRF1, EEIG1, EEPD1, EFNA3, EFNB2, EGR3, EHD3, EHF, EID1, EIF2S2, EIF5, EIF5A2, ELAVL2, ELFN2, ELL2, ELMOD1, EML1, EN2, ENAH, ENPEP, EPB41, EPB41L1, EPB41L4A, EPHB2, ERC2, ERG, ERI3, ERICH3, EVI5, EYA1, EYA4, F3, FAM120C, FAM133B, FAM184A, FAM217B, FAM222A, FAM222B, FAM76B, FAM78A, FAM81A, FBLN2, FBLN5, FBXO10, FBXO33, FBXO45, FBXO46, FBXW7, FGD6, FGF1, FLRT2, FLRT3, FNBP1, FNDC3A, FNDC4, FOSB, FOXN3, FOXN4, FOXO1, FOXP2, FOXP4, FRMD6, FRS3, FRYL, FUT9, FZD4, FZD7, G6PC3, GABRB3, GABRP, GALNT1, GALNT7, GATA2, GATA3, GCA, GCC2, GDF6, GFOD1, GFPT2, GIPC1, GJA5, GLRA2, GLTP, GNA13, GNB4, GNG12, GNS, GOLGA1, GOLM1, GORASP1, GPAM, GPD1L, GPD2, GRAMD1C, GRB2, GREM1, GRIA3, GRIA4, GRIK3, GRIN2D, GRK6, GRSF1, GSE1, GSPT1, GSPT2, GTF2I, GXYLT1, GZF1, H3-3B, HAPLN1, HBEGF, HCN4, HEG1, HIC1, HIC2, HIP1, HIPK2, HIVEP2, HLX, HMGB3, HMGCR, HMGCS1, HNF4G, HNRNPF, HOXA10, HOXA13, HOXA5, HOXB3, HOXB8, HOXC11, HOXC6, HTT, HUNK, HYCC1, HYCC2, HYOU1, ICOS, ID3, IGF1, IKZF1, IKZF2, IL10, ING5, INPP1, INSM2, INSR, IRF4, IRS1, ISL1, ITGA2, ITGA5, ITSN2, JMJD1C, JMY, KBTBD8, KCMF1, KCNJ1, KCNK2, KCTD4, KDM4B, KDM7A, KHSRP, KIAA1549, KIF21B, KIF3A, KITLG, KLF12, KLF3, KLHL31, KMT2C, KMT5B, KPNA3, KPNA6, KPNB1, KRAS, LARP4, LASP1, LBH, LDLR, LDLRAD4, LEP, LHFPL6, LIFR, LIMK1, LIMK2, LIN28B, LIN7C, LITAF, LONRF1, LPAR6, LPCAT1, LPIN1, LPIN2, LPL, LRATD2, LRP6, LSM12, LYPD3, MAGI2, MAGI3, MAL2, MAN2A1, MAN2A2, MANEAL, MAP1B, MAP2K4, MAP2K7, MAP3K12, MAP3K14, MAP3K4, MAPK14, MAPK8IP3, MAPKAPK3, MAPT, MARCKS, MATN3, MBTD1, MDFI, MDGA1, MED13, MED14, MEF2C, MEIS2, MEPCE, MET, MFHAS1, MFSD2A, MICU3, MIER2, MIER3, MMD, MMP13, MN1, MNT, MOB1B, MOSPD3, MSL1, MTMR4, MTSS2, MTURN, MVB12B, MYCBP, MYH10, MYT1, N4BP1, NAA15, NAA50, NABP1, NAP1L3, NAP1L5, NAV2, NCALD, NCAM1, NCBP3, NCOA1, NCOA5, NCOA7, NCS1, NDUFS4, NECAP1, NEDD4, NEK6, NEO1, NEUROD4, NEXMIF, NF1, NFASC, NFAT5, NFIB, NFKBID, NFX1, NGFR, NHS, NIPAL4, NKAIN1, NKTR, NLGN4X, NLK, NOL4, NOVA1, NPEPPS, NPTXR, NR1D2, NR2C2, NR2F2, NR2F6, NR5A2, NRBF2, NREP, NRIP2, NRK, NRP2, NTN1, NUP153, NUP210, NXF1, NXT2, OAF, OLFM3, ONECUT2, OPA1, OPHN1, OPN5, OSBPL10, OSBPL11, OTULIN, OTX2, PAIP2, PAIP2B, PAK6, PALM2AKAP2, PAN3, PANK1, PAPPA, PAQR9, PARD6B, PATZ1, PAX9, PCGF3, PCNX1, PDE3A, PDE3B, PDE7B, PDE8B, PDGFRA, PDHX, PDIA5, PDK1, PDK4, PDLIM5, PDPK1, PDPN, PDS5B, PDZK1IP1, PEAK1, PEDS1-UBE2V1, PEG10, PELI2, PGAP1, PGM2L1, PHB1, PHC2, PHF13, PHLPP2, PIK3CD, PIP5K1B, PISD, PITPNM2, PKIA, PKN2, PKNOX2, PLAA, PLAG1, PLAGL2, PLCH1, PLCL2, PLEKHA6, PLEKHH1, PLEKHH2, PLEKHJ1, PLK2, PLPP3, PLXND1, PNISR, PNKD, POGLUT1, POGLUT3, POLR3G, POM121, POM121C, POU2F3, PPARA, PPARG, PPIF, PPM1H, PPME1, PPP1CC, PPP3R1, PRDM16, PRICKLE2, PRKAA2, PRKCD, PRKCH, PRKX, PRPF19, PRR3, PRRC2C, PRRG1, PSMA1, PTCH1, PTGDR, PTGER3, PTGFRN, PTGR3, PTPN3, PTPRJ, PTPRT, PXN, QKI, RAB11FIP1, RAB11FIP2, RAB14, RAB20, RAD9B, RALGPS1, RALYL, RAP1B, RAP2B, RAPGEF2, RARA, RASSF5, RBBP4, RBBP5, RBM12B, RBPMS2, RC3H1, RCAN2, RCBTB1, RCOR3, RELN, REPS1, REPS2, RESF1, RET, RETREG3, RGPD5, RGS1, RGS17, RGS6, RIMS4, RIPOR2, RIT1, RMND5A, RNF111, RNF139, RNF141, RNF144A, RNF182, RNF207, RNF38, RNGTT, RO60, RPGRIP1L, RPN1, RPN2, RPS6KA5, RPS6KB1, RS1, RSBN1L, RSPO3, RUNDC3A, RUNX1, RUVBL2, RXRA, RYBP, SAMD10, SATB2, SCAF11, SCN3B, SEC24A, SELENON, SEMA3B, SEMA6A, SEMA6D, SEMA7A, SENP1, SERBP1, SERP1, SERTAD2, SESN2, SFRP1, SFSWAP, SFXN2, SFXN4, SGMS1, SGPP1, SH3BGRL2, SH3RF1, SHANK3, SHB, SHC4, SHE, SHROOM2, SIPA1L3, SLC10A7, SLC12A2, SLC16A10, SLC1A2, SLC25A25, SLC25A44, SLC35A3, SLC35F1, SLC35F3, SLC35F4, SLC38A4, SLC39A11, SLC39A13, SLC5A3, SLC6A1, SLC6A6, SLC7A11, SLC9A4, SLCO5A1, SLITRK1, SMAD2, SMAD5, SMCHD1, SMCR8, SMOC2, SMPD3, SNAI1, SNAP25, SNN, SNX18, SOCS4, SOCS6, SOS1, SOWAHA, SOX11, SOX7, SOX8, SP1, SP6, SP7, SPATA2, SPIDR, SPRY2, SPTY2D1, SREK1IP1, SRGAP2, SRGAP3, SRL, SRRM2, SRSF1, SS18L1, SSX2IP, ST14, ST3GAL2, ST3GAL6, ST6GALNAC3, STAB2, STAC, STAG1, STIM2, STIMATE, STK10, STK39, STK40, STRBP, STX16, STX1A, STX5, STX6, STYK1, SUCO, SURF4, SUSD6, SUZ12, SV2A, SYDE1, SYNJ1, SYNRG, SYT1, SZRD1, TAB3, TAOK1, TAPT1, TARDBP, TBC1D4, TBKBP1, TBP, TBR1, TCEANC2, TCIM, TEAD1, TENT4A, TET1, TET3, TFAP2B, TFPI, TGFBR1, TGOLN2, THRB, TLK2, TLNRD1, TM2D3, TMBIM6, TMCC1, TMED5, TMEM121B, TMEM123, TMEM170B, TMEM248, TMEM25, TMEM266, TMEM268, TMEM9B, TMPRSS7, TMSB10, TMTC2, TMUB1, TMX1, TNPO1, TNRC18, TNRC6B, TOX, TRAPPC8, TRIM2, TRIM23, TRIM46, TSC1, TSC22D2, TSLIG3A, TSPYL5, TTC39A, UAP1, UBE2D1, UBE2N, UBE2NL, UBE2V1, UBE2W, UBE4A, UBFD1, UBR1, UBR5, UNC13C, UNKL, UQCC1, URGCP, USF3, USP25, USP31, USP42, USP45, USP46, VANGL1, VANGL2, VAPB, VAV2, VAV3, VCF1, VEGFC, VPS26B, WASHC4, WBP1L, WDR37, WDR7, WIPF2, WNK1, WNT3A, WSB1, XIAP, XPO1, YES1, YPEL2, YPEL3, YWHAB, ZBTB10, ZBTB18, ZBTB34, ZBTB39, ZC3H12B, ZCCHC24, ZFAND3, ZFHX3, ZFHX4, ZFP36, ZHX1, ZKSCAN2, ZMYM4, ZNF106, ZNF148, ZNF280C, ZNF385A, ZNF516, ZNF608, ZNF609, ZNF783, ZNF800, ZNF827, ZRANB1, ZZZ3

Column: 425939.f1.xls-DOWN-hsa-mir-452
Genes (204): ABCB10, ADAMTS5, ADD3, ADRA2A, AFF1, AGFG1, AMOTL2, ANAPC4, ANK2, ANKRD27, ANKRD28, ANKS1B, ARID2, ARL1, ARMC10, ASAH1, BASP1, BDNF, BICD2, BMI1, BZW1, CAMK2G, CANX, CASD1, CCNT2, CDK17, CDKN1B, CELF2, CEP350, CERS6, CHD2, CNP, CNPPD1, CNTD1, CNTN3, COL23A1, COLEC12, COPS2, CRKL, CRTAP, CSMD1, CYBRD1, CYTH3, DAAM1, DACT1, DAG1, DHX40, DR1, DSTN, DYRK1A, DYRK2, E2F3, EEF1AKMT2, ELAVL2, EMC8, EPB41L1, EPS8, ERBB4, ERC2, ESRRG, EVI5, FAM8A1, FBXO11, FBXW2, FIGN, FILIP1L, FLRT2, FRMD4A, FRMPD4, GLCCI1, GOLGA3, GOSR2, GPR6, GRIN3A, GRM3, HAPSTR1, HDAC4, HIPK2, HMGB3, HOXC13, IGF1, IGF1R, IGF2BP2, IMMP2L, INTS15, INTS8, IREB2, IRS2, KCNC1, KCNIP1, KCTD15, KDM7A, KIT, LAMC1, LIN7C, MAB21L2, MAFB, MAP4K4, MAPRE1, MB21D2, MEF2C, MIER1, MIPOL1, MLEC, MMGT1, MSRB3, MTF2, MXD1, MYT1L, NAP1L5, NAV3, NCOA7, NCS1, NEUROD6, NFAT5, NREP, OAZ2, PACS2, PALM2AKAP2, PDE4D, PDLIM5, PHF21A, PISD, PKN2, PLPP6, PPP1R10, PPP1R12B, PRDM16, PRP4K, PTPRJ, PURA, QKI, RAB11A, RABEP1, RAD23B, RAI1, RANBP9, RAPGEF1, RBFOX3, RCOR1, RELN, REXO1, RGMB, RNF138, RNF139, RNF145, RNF169, ROBO2, RPA1, RPS6KA3, SEC23A, SERINC1, SERTAD2, SHANK2, SIRAL2, SKP1, SLC23A2, SLC7A11, SMURF1, SNX18, SPRYD7, SPTLC2, ST3GAL2, ST8SIA2, STAC, STC1, SUMO3, SUPT6H, SYPL2, SYVN1, TCF20, TCF4, TEAD1, TENT4B, TENT5C, TFAP2B, THRB, TIMP2, TIMP3, TLK1, TMBIM6, TMCC1, TMEM147, TMEM229B, TMEM255A, TPRG1, TRIM52, TTLL2, UBA6, UBE3A, VEGFA, VTI1A, WDR37, WNK1, WNT4, XKR6, XYLT1, ZBTB38, ZIC4, ZNF148, ZNF518A, ZNF532, ZNF592, ZYG11B

Column: 425939.f1.xls-DOWN-hsa-mir-660
Genes (88): ABAT, AFF2, AGO1, AMN1, APLP2, APOOL, ARFGEF3, ATP11C, ATXN7L3, BTBD9, C10orf71, CACNA1C, CBLN2, CDH13, CELF2, CNNM4, CNOT6L, CREBZF, DCAF12, DCBLD2, DGKB, DIAPH2, DNAJA2, DYRK1A, ERBB4, ESR1, ESRRG, ETF1, ETV1, FAF2, FBXO11, G3BP2, GABRE, GAS7, HAO1, HAS3, HIPK1, HNRNPU, ICE1, JPH1, KDM7A, KIF3A, KLF3, KSR2, LAMP1, LDLRAD4, LIFR, LIMK2, MACIR, MAP1A, MECP2, NAP1L1, NPTX1, NR3C1, OBI1, OPCML, PCDH9, PFKFB2, PICALM, PLA2G3, PPARGC1A, PPP1R12B, PSD4, RANBP2, RAP1A, RFX4, SDC1, SLC35F1, SLC46A3, SMOC1, SNX18, SOS1, SOX5, SPCS2, SPTSSA, STX16, TANC2, TBC1D22B, TENT5C, TFAP2B, TOX, TRIM67, TRIM9, TRPA1, TTC23L, USP53, ZBTB34, ZXDC

Column: 425939.f1.xls-DOWN-hsa-miR-1974
Genes (6): ACACB, CDH23, OLFML2A, SLC35A4, STRIP2, TMTC1
